Paper: PMC5957422
Source: Rummagene, which extracts columns of genes from supplementary tables. Genes are given as human symbols even where the study used another organism, and not in the table's order.

Column: pone.0197618.s013.xlsx-Sheet1-Gene
Caption: provided additional gene information for the unrooted phylogenetic tree of the UG family [69] (**S4 File**)  Gene list from the unrooted phylogeny of the UG family [ref. 69].(XLSX)  Click here for additional data file
Genes (6): SCGB1D4, SCGB1D1, SCGB2A2, SCGB1A1, SCGB2A1, SCGB1D2
